Paper: PMC9481563
Source: Rummagene, which extracts columns of genes from supplementary tables. Genes are given as human symbols even where the study used another organism, and not in the table's order.

Column: 41467_2022_Article_32918.nxml--Protein_name
Caption: In our studies, we focused mostly on the structural aspects of SHP**2**  Prediction of pSer/pThr modulated SHP2 target pTyr motifsAFAP1L2TNS1TRIOBPBCRPYK2CD28GAB1GAB2IRS1Receptor/adaptorIRS2HNRNPKLARP1DPF2KMT5AZC3H4
Genes (15): TNS1 ZC3H4 GAB1 DPF2 KMT5A PTK2B LARP1 AFAP1L2 GAB2 HNRNPK BCR CD28 IRS1 IRS2 TRIOBP
